Gene lists read by software from the paper's tables and supplementary files (Rummagene). Names were converted to human gene symbols, whatever the organism studied; row order is not kept.

Genes (9): ATF3 CHMP6 DDIT3 GDF15 PLIN2 SLC3A2 SLC40A1 SRXN1 TRIB3
Column: fphar-13-904314.nxml--Gene
Caption: lines (Figure 6E). Relevant details of all gene lists and overlap are available in **Table 1**  Summary of the Co-Expressed DEFRGs in 4 cell lineslog2FCATF3GDF15PLIN2SLC3A2DDIT3TRIB3SRXN1CHMP6SLC40A1

Genes (1756): AACS AARS1 ABAT ABCA1 ABCA10 ABCA4 ABCA5 ABCA6 ABHD12 ABLIM3 ACACB ACAP2 ACAT2 ACKR2 ACKR4 ACLY ACOX3 ACSL3 ACTA1 ACTA2 ACTB ACTBL2 ACTC1 ACTG1 ACTG2 ACTN4 ACVR2A ADAM10 ADAM17 ADAMTS12 ADAMTS2 ADAMTS7 ADCK2 ADCY7 ADH1B ADORA2B AFAP1L1 AFMID AFP AFTPH AGAP3 AGO1 AGPAT3 AHCTF1 AHI1 AHNAK AIDA AJUBA AK1 AK4 AK5 AKAP1 AKAP8L AKR1B10 ALDH1B1 ALDOC ALKBH3 ALPK2 AMOTL2 AMPD3 ANAPC15 ANGPT1 ANKH ANKRD1 ANKRD13D ANKRD16 ANKRD18B ANKRD28 ANO10 ANP32E ANXA2 ANXA6 AOPEP AP1AR AP2A2 AP4B1 AP5S1 APBA3 APEX2 AR ARFGEF3 ARG2 ARHGAP10 ARHGAP26 ARHGAP28 ARHGDIB ARHGEF17 ARHGEF37 ARID3A ARID4A ARID5A ARIH1 ARL15 ARL4A ARL4C ARLN ARMCX1 ARNT2 ARPC1A ARPC1B ARPP21 ARRDC2 ARRDC3 ARRDC4 ARSB ART4 ASB1 ASL ASPN ATF3 ATG10 ATG101 ATL1 ATL2 ATP1B1 ATP2B4 ATP6V0A2 ATP8B4 ATPSCKMT ATXN2L AVL9 AVPI1 AXL B3GALT6 B3GNT5 B4GALT1 B4GALT2 B9D1 BAG3 BAMBI BATF3 BBC3 BCAR3 BCAS4 BCL2L11 BCL6 BCOR BDKRB2 BDNF BEND6 BEND7 BEX2 BHLHE40 BICC1 BICD1 BIN1 BIRC3 BLOC1S1 BLTP2 BLTP3B BMAL1 BMAL2 BMP2 BMP4 BMP6 BMPR2 BNC1 BNIP1 BNIP3L BOD1 BOD1L1 BORCS7 BORCS8 BRD3OS BRD4 BRF2 BRPF1 BTG1 BTN3A1 C11orf96 C17orf67 C1orf198 C1orf21 C2CD2L C2orf68 C5orf34 C5orf46 C5orf63 C6orf120 C6orf89 C8orf48 C9orf40 C9orf72 CA3 CABLES1 CACNA2D1 CACNB4 CADPS2 CALCOCO1 CALCRL CALD1 CALHM5 CALM2 CAMKK1 CAMTA2 CAP1 CAPG CAPN1 CAPN5 CARD6 CASP5 CASTOR2 CATSPERT CAV1 CAV2 CAVIN1 CAVIN2 CAVIN3 CBR3 CBX4 CBX6 CCDC112 CCDC136 CCDC146 CCDC149 CCDC171 CCDC174 CCDC184 CCDC190 CCDC28A CCDC3 CCDC59 CCDC8 CCDC80 CCDC81 CCDC89 CCDC9B CCL11 CCL2 CCN1 CCN2 CCN5 CCNG2 CCNL1 CCNT1 CD14 CD244 CD274 CD36 CD59 CD99L2 CDC14B CDC34 CDC42EP3 CDCP1 CDH11 CDH2 CDK17 CDK2AP2 CDKN1A CDKN2AIP CDKN2B CDKN3 CDR2L CEBPB CEBPG CECR2 CEMIP CEMIP2 CENPI CEP120 CEP170B CEP192 CEP41 CEP57 CEP95 CFAP251 CFH CFL1 CGAS CGNL1 CHAC2 CHCHD3 CHD1 CHD2 CHD3 CHIC2 CHML CHMP6 CHORDC1 CHPF2 CHRNB1 CHST15 CHST7 CIPC CKS2 CLCN3 CLDN1 CLDN11 CLEC4A CLIC3 CLIP2 CLK1 CLK4 CLU CMYA5 CNKSR3 CNN1 CNN2 CNNM3 CNNM4 CNPY4 CNTLN COASY COBLL1 COG1 COG2 COG6 COL10A1 COL11A1 COL1A1 COL1A2 COL21A1 COL3A1 COL4A1 COL4A2 COL5A1 COL5A2 COL6A3 COL8A1 COL8A2 COLEC12 COQ4 CORO2B COX20 COXFA4L2 CPA4 CPAP CPEB3 CPEB4 CPNE8 CPSF4 CRABP2 CRADD CRAT CREB3L1 CREB5 CREBRF CRIM1 CRIP1 CRIP2 CRTC2 CRY2 CRYAB CRYM CSF2RB CSGALNACT2 CSNK2A2 CSRNP1 CSRP1 CSRP2 CSTF2T CTF1 CTH CTHRC1 CTIF CTNNB1 CTPS1 CTSK CUBN CWC22 CX3CR1 CXADR CXCL2 CXCL8 CXXC1 CXXC5 CYB561 CYB5R3 CYLD CYP19A1 CYP1B1 CYP26A1 CYRIA DAB2IP DACT1 DAG1 DAPK1 DBNL DBR1 DCAF1 DCAF10 DDAH1 DDHD1 DDIT3 DDX55 DDX60 DEDD2 DENND4C DENND5B DEPP1 DEPTOR DGCR8 DGKE DGKQ DHRS3 DHRS9 DHX58 DIAPH3 DIO2 DIPK1A DIRAS3 DKK1 DLG3 DMGDH DNAJB1 DNAJB2 DNAJB9 DNAJC1 DNAJC14 DNAJC22 DNAJC25 DNAJC27 DNAJC30 DNHD1 DOCK9 DOK4 DPF3 DPH7 DPP3 DPT DRC10 DST DTD2 DTNBP1 DUS4L DUSP1 DUSP10 DUSP16 DUSP28 DUSP5 DUSP6 DYM DYNLL1 DYNLT3 DYRK3 E2F7 EAF2 ECSIT EDN1 EEPD1 EFL1 EFNB1 EFNB2 EGFLAM EGFR EGLN3 EGR2 EHD1 EHD2 EID1 EIF1B EIF2AK3 EIF2B2 EIF4EBP2 ELAPOR2 ELF1 ELF4 ELL2 ELN EMILIN1 EML2 EML3 EML4 ENG ENO1 ENO3 ENTPD1 EPB41L4B EPM2AIP1 EPS8L2 EPYC ERFE ERG ERICH2 ERN1 ERO1B ETS1 ETS2 ETV5 EVA1C EVC2 EVI2A EWSR1 EXOG F11R F3 FAABTP FAAP24 FABP4 FAF1 FAM110B FAM111A FAM117A FAM120C FAM124A FAM135A FAM174C FAM193A FAM20C FAM220A FAM221A FAM24B FAN1 FANCD2 FANCE FAT4 FAXDC2 FBLIM1 FBLN5 FBXL13 FBXL2 FBXL6 FBXO10 FBXO34 FBXO45 FBXO5 FBXW4 FEM1C FERMT1 FGF1 FGF14 FGF2 FGF5 FGF7 FGL2 FHOD1 FIGN FIS1 FKBP14 FKBP4 FLNA FLNB FLYWCH1 FMN2 FMO2 FNBP4 FOS FOSL1 FOXC1 FOXF1 FOXJ2 FOXP1 FOXS1 FRMD4B FRMD5 FSCN2 FSD1L FST FUCA1 FURIN FUS FXR2 FZD2 FZD4 FZD8 G6PD GAB2 GADD45A GADD45G GAL3ST3 GALM GALNT10 GALNT15 GALNT2 GAP43 GAPDH GAREM1 GAS2L3 GAS6 GATAD1 GBP1 GCC1 GDF15 GDF6 GDNF GDPD1 GET1 GGCX GGT5 GJC1 GKAP1 GLIPR1 GLIPR2 GLRX GMFB GMPPB GMPR GNAT2 GNG11 GNG2 GNL3L GOLGA4 GORAB GPATCH4 GPC4 GPCPD1 GPER1 GPHN GPI GPR137C GPRC5A GPRC5B GPRC5C GPRIN3 GPT2 GPX7 GRAMD1A GRAMD2B GRAMD4 GRM7 GRN GRPEL2 GSDMB GSTO1 GTF2IRD1 GTF3C6 GTPBP2 GUCY1A2 GULP1 GUSB GYG1 GZF1 H1-3 H3-3A HACD1 HACD2 HAPLN1 HBB HBEGF HBP1 HDAC11 HDAC9 HECW2 HELLS HEPH HERC3 HERC5 HERPUD1 HES1 HES6 HFE HGD HHAT HHEX HHIP HIGD1A HILPDA HIVEP2 HK2 HLX HMGA1 HMGB2 HMGN1 HNRNPA2B1 HNRNPM HNRNPR HPS3 HPS5 HRH1 HRK HS1BP3 HSD17B7 HSF1 HSP90AA1 HSPA1B HSPA4L HSPA5 HSPA6 HSPA9 HSPB8 HSPBAP1 HSPH1 HTT HYAL2 ICAM1 ICAM4 ID4 IER5 IER5L IFFO1 IFI16 IFIH1 IFIT2 IFIT3 IFITM2 IFITM3 IFRD1 IGF1 IGFBP2 IGFBP3 IGFBP5 IGSF3 IL15 IL15RA IL16 IL1A IL26 IL33 IL33R IL6R IL7 IMP4 IMPDH1 INAFM2 ING1 ING2 INHBA INHBE INKA2 INMT INPP1 INPP4B INSIG1 INTS15 IRAG1 IRAG2 IRAK2 IRF1 IRF2 IRF2BP2 IRGQ IRS1 IRS2 ISG20 ISLR ITFG2 ITGA11 ITGA3 ITGA4 ITGA5 ITGA8 ITGAV ITGB8 ITGBL1 ITLN2 ITPRIP ITSN2 JAK2 JAM2 JARID2 JKAMP JMY JOSD1 JUN JUND JUP KALRN KANK2 KANTR KAT8 KBTBD8 KCMF1 KCNG1 KCNMB3 KCNS3 KCTD10 KCTD12 KCTD2 KDM7A KDM8 KDR KDSR KHDRBS3 KIAA0040 KIAA1191 KICS2 KIF13B KITLG KLC2 KLC4 KLF10 KLF11 KLF4 KLF6 KLHDC7B KLHL35 KLHL8 KMT2A KRABD1 KRAS KRT18 KRT7 KRT80 LACC1 LAGE3 LAMA3 LAMC1 LAMP3 LAMTOR1 LANCL2 LASP1 LAYN LBH LCAT LCMT2 LCOR LDHA LDLRAD4 LEP LFNG LHFPL2 LHFPL6 LIAS LIF LIMA1 LIMK2 LIN7B LMCD1 LMNA LMO4 LMO7 LMOD1 LOC730098 LONRF1 LONRF2 LOXL1 LOXL4 LPAR6 LPL LRATD2 LRIG3 LRP1 LRRC17 LRRC32 LRRC37B LRRC40 LRRC47 LRRC49 LRRC8C LRRCC1 LRRFIP2 LRRK1 LRRK2 LRTOMT LSM10 LTBP3 LUM LURAP1L LXN LY9 LYG1 LYRM2 LZTS2 LZTS3 MAD2L1 MAD2L2 MAF MAGI1 MAGI2 MAK MAN2A1 MANBA MANF MAOA MAP1LC3B2 MAP2 MAP2K3 MAP2K5 MAP2K6 MAP3K5 MAPK12 MARCKS MARCKSL1 MARVELD1 MASP1 MAU2 MBLAC2 MCM7 MCTP1 MCUB MDFIC ME2 MECOM MECR MED20 MED26 MED30 MEF2D MEGF6 MEGF8 MEIS1 MEN1 MESD MEST METTL25B MFAP2 MFAP4 MFAP5 MFF MFHAS1 MFSD11 MFSD2A MGAT3 MGAT4B MGP MIA2 MIA3 MICA MIDEAS MIDN MITF MKNK2 MME MMUT MN1 MORC3 MOSPD1 MOSPD3 MPDU1 MPHOSPH6 MPP1 MPRIP MRC2 MRFAP1L1 MRPL10 MRPL28 MRPS2 MSANTD3 MSC MSRB1 MSRB3 MSX1 MT-ATP8 MT-CO1 MT-CO2 MT-CO3 MT-CYB MT-ND3 MT-ND6 MT1A MT1E MT1F MT1G MT1H MT1HL1 MT1X MT2A MT4 MTERF1 MTERF3 MTMR10 MTMR4 MTO1 MTSS1 MTURN MUC1 MUTYH MXD1 MXD4 MYADM MYC MYH10 MYH9 MYL6 MYL9 MYLK MYOZ2 NAA16 NABP1 NAGA NALCN NAMPT NAT1 NAV2 NBPF11 NCAPD2 NCEH1 NCKAP5 NDN NDST1 NEK3 NF2 NFATC3 NFATC4 NFIL3 NFKB1 NFKB2 NFKBIA NFKBIB NFKBIE NFKBIZ NGF NHS NICN1 NID2 NINJ1 NINJ2 NIPSNAP3A NKRF NLE1 NMB NME1 NME4 NME5 NMNAT2 NOC4L NOTCH3 NOX4 NPAS2 NPC1 NPR3 NPRL2 NPTN NR1D1 NR1D2 NR2C2AP NR3C2 NR4A1 NRAS NREP NRG1 NRK NRXN3 NSMAF NTM NUB1 NUDCD1 NXT1 NYNRIN OAZ2 OCIAD2 OGFOD3 OGN OLFML1 OLFML2A OMD ORAI2 ORC6 ORMDL2 OSBP OSBPL3 OSBPL6 OSER1 OSGIN1 OSGIN2 OSR1 OSR2 OTUD1 OXCT1 OXNAD1 OXTR P2RX7 P3H2 P3H4 P4HA1 PACC1 PADI2 PALMD PAQR8 PARD3 PARD6B PARP12 PARP16 PARP6 PATL1 PAXBP1 PBLD PBX1 PBX3 PC PCDH1 PCDH10 PCDHGA3 PCED1B PCMTD2 PCOLCE2 PCSK6 PCYOX1L PDE1A PDE3A PDE4B PDE4D PDE7A PDGFA PDGFRA PDK4 PDLIM5 PDLIM7 PDZRN3 PEG10 PELI2 PELP1 PER1 PER2 PFKFB4 PGAM1 PGAM2 PGK1 PGS1 PHACTR2 PHC3 PHF19 PHF3 PHIP PHKA1 PHLDA1 PHLDB1 PHLDB2 PHLPP1 PHPT1 PHYH PI16 PIANP PIGA PIGM PIH1D2 PIK3CD PIK3R2 PIM1 PIM3 PINX1 PIP4P1 PITPNC1 PITX2 PIWIL4 PKIB PKM PKN1 PKNOX2 PKP2 PLA2G4A PLA2G4C PLA2G5 PLAAT4 PLAC9 PLAT PLAU PLCD1 PLCL1 PLD6 PLEC PLEKHA5 PLEKHF1 PLEKHG1 PLEKHG2 PLEKHM2 PLIN1 PLIN2 PLK2 PLK3 PLN PLOD2 PLPP1 PLPP3 PLS3 PLSCR4 PLXNA1 PM20D2 PMAIP1 PNO1 PNRC1 POC1B PODN PODNL1 POFUT4 POLR1E POLR1H POLR2L POLR3D POLRMT PON2 POP1 POP5 POPDC2 POR PPARG PPAT PPFIA4 PPIA PPIL1 PPIL6 PPM1D PPM1K PPP1CA PPP1R12C PPP1R14A PPP1R14B PPP1R14C PPP1R15A PRC1 PRDM16 PRDM4 PRELID3A PRELP PRKAB1 PROCR PROS1 PRPS1 PRR16 PRRG1 PRSS23 PRSS35 PRTG PRUNE2 PSAT1 PSG5 PSIP1 PSME4 PSPH PTCD3 PTGFR PTGIS PTGR2 PTGS1 PTGS2 PTHLH PTMS PTPDC1 PTPN4 PTPRH PTPRR PTRH2 PTX3 PUS1 PVR PWWP2A QPCTL RAB11FIP1 RAB27B RAB32 RAB33A RAB38 RAB39B RAB3IP RABGGTB RABIF RAD23A RAD54B RALA RALGAPA1 RAMP1 RANGAP1 RAP2A RAPGEF2 RAPGEF5 RARRES2 RASL11B RASSF2 RBBP6 RBFOX2 RBM12B RBM14 RBM24 RBMS2 RCAN1 RCBTB2 RCOR3 RDH10 RECK REEP3 RELA RELB REPS1 RETREG1 REV3L RFC3 RFNG RFT1 RFX5 RGS16 RGS20 RGS5 RGS7BP RHOJ RHOU RHPN2 RICTOR RILPL1 RIPK2 RMC1 RMDN1 RMDN2 RMND1 RNASE1 RND3 RNF113A RNF114 RNF135 RNF144B RNF149 RNF150 RNF152 RNF168 RNF187 RNF19B RNF44 ROCK2 ROR1 RPF2 RPIA RPN2 RPP25 RPRML RPS6KA5 RSRC2 RTKN2 RTTN RUNX1T1 RUSF1 RUVBL1 RYBP S100A10 S100A11 S100A13 S100A16 S100A2 S100A3 SAA1 SAFB2 SAMD15 SAMD9 SAMD9L SAT1 SAV1 SCD5 SCGB3A2 SCRG1 SCUBE3 SDF2L1 SDHC SEC14L2 SEC24B SELENOP SELENOW SEMA3C SEMA5A SEPHS1 SERPINB8 SERPINB9 SERPINE2 SERTAD4 SESN2 SESN3 SETBP1 SETDB2 SETMAR SFRP1 SGF29 SGK1 SH3BGRL SH3BGRL3 SH3PXD2A SH3RF1 SH3TC1 SHC1 SHISA3 SHISAL1 SHROOM1 SHROOM3 SIAH2 SIDT2 SIX5 SKA2 SKP2 SLBP SLC12A8 SLC15A3 SLC16A2 SLC17A4 SLC19A2 SLC22A15 SLC25A20 SLC25A23 SLC25A25 SLC25A28 SLC25A29 SLC25A33 SLC25A38 SLC29A1 SLC2A5 SLC2A8 SLC30A1 SLC35B4 SLC35D2 SLC35G2 SLC36A1 SLC36A4 SLC38A10 SLC3A2 SLC40A1 SLC43A1 SLC43A3 SLC4A2 SLC6A9 SLC7A11 SLC7A4 SLC7A8 SLC9A1 SLCO6A1 SLFN12 SLFN5 SLIT3 SLN SLPI SLX4IP SMAD6 SMCHD1 SMG1 SMG9 SMIM29 SMIM30 SMOX SMPDL3A SNAPC1 SNAPC2 SNCAIP SNN SNRNP35 SNTB1 SNX21 SNX9 SOD2 SORBS2 SORT1 SOS2 SOX6 SPA17 SPAG4 SPARCL1 SPATA13 SPATA2 SPATA4 SPCS3 SPHK1 SPIN4 SPINK1 SPON2 SPRED2 SPRY2 SPRYD4 SPSB3 SPTAN1 SPTLC3 SQSTM1 SRF SRGAP2C SRGAP3 SRPRA SRPX2 SRSF2 SRSF6 SRXN1 ST3GAL2 ST3GAL3 ST3GAL5 STAMBPL1 STARD10 STARD5 STARD9 STK17B STK38 STK38L STMP1 STOML1 STOX2 STX1A STX3 STX5 STX7 SUB1 SULF1 SULF2 SUMF1 SUMF2 SUPV3L1 SUSD5 SYNDIG1L SYNJ2BP SYNPO SYNPO2 SYT12 SYT14 SYTL2 SYTL3 SYTL5 TAF1A TAF1D TAF4B TAGLN TARS3 TBC1D15 TBC1D22B TBC1D31 TBL1X TBL2 TBX15 TBX19 TBX2 TBX3 TCAF1 TCEA3 TCEAL1 TCEAL7 TCF21 TCF4 TCP10L TCTA TDP1 TDP2 TEK TENT5C TEP1 TERF2 TESK2 TEX2 TEX30 TEX9 TGDS TGFB3 TGFBR3 TGIF1 TGM2 TGOLN2 THAP11 THAP3 THBS1 THEM4 THEM6 THEMIS2 THSD1 THTPA THY1 TIFA TIGD6 TIMM29 TIMM44 TIMM8B TIMP1 TIMP3 TINAGL1 TLE1 TLE3 TLE4 TLK1 TLN1 TM4SF20 TMC3 TMCC3 TMEM141 TMEM14A TMEM17 TMEM177 TMEM200A TMEM225B TMEM233 TMEM268 TMEM38B TMEM39A TMEM51 TMEM62 TMEM64 TMEM71 TMEM98 TMEM9B TMPO TMSB4X TMSB4Y TMT1A TMT1B TMTC1 TNFAIP3 TNFAIP6 TNFRSF10D TNFRSF11B TNFSF13B TNIK TNNT2 TNS1 TNS3 TOGARAM1 TOX2 TP53BP2 TPI1 TPM1 TPM2 TPM4 TPRN TPX2 TRAF3IP2 TRAM2 TRANK1 TRAP1 TRAPPC1 TRAPPC2B TRIB1 TRIB2 TRIB3 TRIM11 TRIM35 TRIM4 TRIM59 TRIM8 TRIOBP TRMT1 TRMT11 TRO TRPM3 TRPS1 TSC22D3 TSGA10 TSLIG1 TSLP TSPAN2 TSPAN31 TSPAN8 TSPYL1 TSPYL4 TTBK2 TTC39C TTLL7 TTPAL TUBA1A TUBA1B TUBB2A TULP3 TXLNB TXLNG TXNDC17 TXNIP TXNL4B TYSND1 UACA UAP1 UBALD2 UBC UBE2D4 UBE2E2 UBE2H UBE2T UBE3D UBQLN1 UCK1 UGCG UGP2 UHRF2 UIMC1 UNC5B UPRT UQCC6 UROS USF1 USP36 USP53 UTP18 UTP25 UVRAG VAMP1 VAMP4 VCAM1 VCAN VCL VMA21 VPS37D WAC WDCP WDR5B WDR74 WDR77 WFDC3 WFS1 WHAMM WIPF3 WIPI1 XBP1 XDH XYLT1 YARS1 YJEFN3 YJU2B YPEL2 YPEL4 YWHAZ YY1AP1 ZBTB2 ZBTB20 ZBTB21 ZBTB38 ZBTB41 ZBTB8A ZC3H12C ZC3H6 ZCCHC14 ZCCHC2 ZCCHC24 ZCCHC7 ZCCHC8 ZDHHC18 ZFAND1 ZFAND2A ZFP3 ZFP36 ZFP36L1 ZFPL1 ZHX1 ZHX2 ZMAT4 ZMYM5 ZMYND19 ZNF10 ZNF112 ZNF140 ZNF141 ZNF16 ZNF202 ZNF235 ZNF25 ZNF256 ZNF274 ZNF275 ZNF331 ZNF354A ZNF362 ZNF365 ZNF384 ZNF398 ZNF433 ZNF44 ZNF462 ZNF471 ZNF483 ZNF486 ZNF496 ZNF512 ZNF550 ZNF566 ZNF57 ZNF571 ZNF579 ZNF580 ZNF581 ZNF593 ZNF598 ZNF610 ZNF618 ZNF622 ZNF629 ZNF641 ZNF660 ZNF665 ZNF668 ZNF670 ZNF672 ZNF69 ZNF700 ZNF701 ZNF708 ZNF790 ZNF844 ZNF860 ZNFX1 ZPR1 ZRSR2 ZSWIM6 ZWINT ZXDC
Column: Table3.XLSX-line_A-The_mRNA_expression_data_of_line_A
Caption: Click here for additional data file

Paper: PMC9537618 (part 2 of 2)
